Source: Rummagene, which extracts columns of genes from supplementary tables. Genes are given as human symbols even where the study used another organism, and not in the table's order.

Genes (20): ARID1A, CSMD1, CSMD3, DNAH5, FAT3, FAT4, FLG, HMCN1, KMT2D, LRP1B, MUC16, OBSCN, PCLO, PIK3CA, RYR2, SPTA1, SYNE1, TP53, TTN, ZFHX4
Column: CAS-113-4070.pdf-10-0

Genes (17): CSMD1, CSMD3, DNAH5, FAT3, FAT4, FLG, HMCN1, KMT2D, MUC16, OBSCN, PCLO, PIK3CA, RYR2, SPTA1, SYNE1, TP53, ZFHX4
Column: CAS-113-4070.pdf-10-Unnamed_0

Paper: PMC9746045
